Paper: PMC7970919
Gene lists read by software from the paper's tables and supplementary files (Rummagene). Names were converted to human gene symbols, whatever the organism studied; row order is not kept.

Column: fphar-11-512598.nxml--Gene
Caption: (degree = 32), IL1B(degree = 31), FGF2(degree = 29), and CAT (degree = 28) (**Table 2**)  Top 10 genes of WCAF-Colorectal cancer PPI network according to degreeAKT1TNFPPARGPTGS2IGF1LEPESR1IL1BFGF2CAT
Genes (10): AKT1, CAT, ESR1, FGF2, IGF1, IL1B, LEP, PPARG, PTGS2, TNF
